Paper: PMC7792184
Source: Rummagene, which extracts columns of genes from supplementary tables. Genes are given as human symbols even where the study used another organism, and not in the table's order.

Column: 40478_2020_1103_MOESM2_ESM.xlsx-tumsub_Markers_DE-gene
Caption: To determine the repertoire of ECM genes and ECM-associated proteins (i.e. the matrisome) [**2**]  Additional file 2. Supplementary Table S1
Genes (1141): A2M ABCA1 ABCA6 ABCA8 ACADVL ACKR1 ACTA2 ACTB ACTG1 ACTN1 ACTR3 ADAMTS4 ADAMTS9 ADD3 ADGRL4 ADIRF ADM ADRM1 AHNAK AHR AHSA1 AK1 AK2 AKAP12 AKAP13 ALDH1A1 ALDOA ANGPT2 ANGPTL4 ANKRD10 ANKRD28 ANKRD37 ANP32A ANP32B ANXA1 ANXA2 ANXA5 AP1S2 AP2S1 AP3S1 APLP2 APOD APOE APP AQP1 ARF4 ARF6 ARFGAP3 ARGLU1 ARHGAP29 ARHGDIB ARHGEF2 ARID5A ARID5B ARL4A ARL6IP4 ARL6IP5 ARL8B ARLN ARPC5 ARPC5L ARRDC3 ATF3 ATF4 ATP13A3 ATP1A1 ATP1B3 ATP5F1B ATP5F1D ATP5F1E ATP5IF1 ATP5MC2 ATP5MC3 ATP5ME ATP5MF ATP5MG ATP5MJ ATP5MK ATP5PF ATP5PO ATP6AP2 ATP6V0E1 ATP6V1F ATP6V1G1 ATRAID AXL B2M B4GALT1 BACE2 BAG3 BASP1 BBLN BCAM BCAT1 BCL2A1 BEST1 BEX3 BHLHE40 BICC1 BIRC3 BNIP2 BNIP3 BNIP3L BRI3 BRK1 BSG BST2 BTF3 BTG1 BTG2 BTG3 BZW1 C11orf58 C11orf96 C12orf57 C19orf53 C1R C1S C1orf21 C1orf56 CACYBP CADM1 CALCOCO2 CALCRL CALD1 CALM1 CALM2 CALR CAMLG CAMTA1 CANX CAPZA2 CAPZB CARD19 CARHSP1 CASP1 CASP4 CAV1 CAV2 CAVIN1 CAVIN3 CCDC80 CCDC85B CCL2 CCL4 CCL4L2 CCL5 CCN1 CCN2 CCNI CCNL1 CCR7 CCT4 CCT8 CD164 CD200 CD34 CD40 CD44 CD47 CD55 CD59 CD63 CD69 CD74 CD81 CD83 CD9 CD99 CDC37 CDC42 CDC42EP3 CDC42SE2 CDH19 CDKN1A CDKN1B CEBPB CEBPD CEBPG CELF1 CFD CFH CFL1 CFLAR CHCHD2 CHD9 CHIC2 CHMP4B CIRBP CLDN5 CLEC11A CLEC2B CLEC2D CLIC1 CLIC2 CLIC4 CLN8 CLTA CLTB CLU CMTM6 CNBP CNKSR3 CNN3 COL15A1 COL18A1 COL1A1 COL1A2 COL3A1 COL6A1 COL6A2 COL6A3 COMMD6 COPS9 CORO1C COX17 COX4I1 COX5A COX5B COX6A1 COX6B1 COX6C COX7A2 COX7B COX7C COX8A COXFA4 COXFA4L2 COXFA4L3 CPE CRABP2 CREG1 CREM CRIM1 CRIP2 CRISPLD2 CRYAB CSDE1 CSF2RA CSF3 CSNK1A1 CSRNP1 CSRP1 CST3 CST7 CSTB CTNNB1 CTSB CTSC CTSH CTSK CTSL CUTA CXCL12 CXCL14 CXCL2 CXCL3 CXCL8 CXCR4 CYB5A CYB5R3 CYBRD1 CYCS CYRIA CYSTM1 CYTH1 CYTIP DAB2 DAD1 DBI DCN DDAH2 DDIT3 DDIT4 DDX21 DDX5 DEPP1 DHRS3 DNAJA1 DNAJB1 DNAJB4 DNAJB6 DNAJB9 DRAP1 DSTN DUSP1 DUSP2 DUSP5 DYNLL1 DYNLRB1 EBF1 EDF1 EEF1A1 EEF1B2 EEF1D EEF2 EFEMP1 EFNA1 EGFL7 EGR1 EGR2 EID1 EIF1 EIF1AX EIF1B EIF2A EIF2S2 EIF3D EIF3E EIF3F EIF3G EIF3I EIF3K EIF3L EIF4A2 EIF4A3 EIF4B EIF4EBP1 EIF5 ELF1 ELK3 ELOB ELOC EMCN EMP1 EMP3 ENG ENO1 ENY2 EPAS1 EPHX1 EREG ERGIC1 ERGIC3 ERH ERO1A ESAM ESD ETS1 ETS2 ETV3 EVA1C FABP4 FABP5 FAM177A1 FAM241A FAU FBLN1 FBLN2 FBLN5 FCER1G FCGR2A FCGRT FGF7 FGFR1 FGL2 FIS1 FKBP1A FLNA FLOT1 FLT1 FN1 FNBP1 FNIP1 FNIP2 FOS FOSB FOSL2 FOXP1 FRZB FSTL1 FTH1 FTL FUS FXYD1 FXYD5 G0S2 G3BP1 GABARAPL2 GADD45A GADD45B GAPDH GBP2 GEM GIMAP4 GJA1 GJA4 GLIPR1 GLUL GNAI2 GNB2 GNG11 GNG5 GPBP1 GPC3 GPM6B GPR183 GPX1 GPX3 GPX4 GRAMD1A GRPEL1 GSN GSTO1 GSTP1 GUK1 GYPC H2AC25 H2AZ1 H3-3A H3-3B HBEGF HCFC1R1 HERPUD1 HES1 HES4 HIF1A HILPDA HINT1 HLA-A HLA-B HLA-C HLA-DMA HLA-DPA1 HLA-DPB1 HLA-DQA1 HLA-DQB1 HLA-DRA HLA-DRB1 HLA-DRB5 HLA-E HLA-F HMGA1 HMGB1 HMGN2 HMGN3 HNRNPA0 HNRNPA1 HNRNPA2B1 HNRNPC HNRNPDL HNRNPF HNRNPH3 HNRNPK HNRNPU HPCAL1 HSBP1 HSD17B11 HSP90AA1 HSP90AB1 HSP90B1 HSPA1A HSPA1B HSPA5 HSPA6 HSPA8 HSPB1 HSPD1 HSPE1 HSPH1 ICAM1 ID2 ID3 IER2 IER3 IFI16 IFI27 IFI27L2 IFITM1 IFITM2 IFITM3 IFNG IFNGR1 IFNGR2 IFRD1 IGFBP4 IGFBP5 IGFBP6 IGFBP7 IL32 IL6 IL6ST INSIG1 INSR INTS6 IRF1 IRF2 ISG20 ITGA5 ITGB1 ITGB8 ITM2A ITM2B ITPRID2 IVNS1ABP JAK1 JAM2 JMJD1C JUN JUNB JUND KDELR2 KLF10 KLF4 KLF7 KLF9 KLRB1 KMT2E KRT10 KRTCAP2 KTN1 KYNU L1CAM LAMA4 LAMP1 LAMTOR4 LAMTOR5 LAPTM4A LAPTM5 LDHA LDHB LGALS1 LGALS3 LGALS3BP LHFPL6 LIFR LIMA1 LITAF LMAN1 LMCD1 LMNA LPAR6 LPP LRP1 LRRFIP1 LRRFIP2 LSM2 LSP1 LST1 LTAP1 LTB LTBP4 LUM LUZP1 LY6E MAFF MANF MAP1B MAP1LC3B MAP2K1 MARCKS MATN2 MBNL1 MBNL2 MCAM MCL1 MCTP1 MED24 MEF2C MEOX2 MFAP4 MFAP5 MFGE8 MGAT1 MGP MGST2 MGST3 MIF MMP2 MMP9 MORF4L1 MORF4L2 MRFAP1 MRPL14 MRPL18 MRPL33 MRPS21 MRPS6 MSN MT-ATP6 MT-CO1 MT-CO2 MT-CO3 MT-CYB MT-ND1 MT-ND3 MT-ND4 MT-ND5 MT1A MT1M MT2A MTCH1 MTHFD2 MTUS1 MXRA5 MXRA8 MYC MYCT1 MYL12A MYL12B MYL6 MYL9 MYLK MYO9B MZT2B N4BP2L2 NAA38 NACA NAP1L1 NBDY NBEAL1 NCK1 NCOA7 NDFIP1 NDRG1 NDRG2 NDUFA1 NDUFA11 NDUFB1 NDUFB2 NDUFB4 NDUFC1 NDUFS4 NDUFS5 NECTIN2 NEDD8 NEDD9 NENF NEURL1B NFIA NFIB NFKB1 NFKBIA NFKBID NHERF2 NINJ1 NKG7 NNMT NOP10 NOP53 NOTCH3 NPC2 NPDC1 NPM1 NR2F2 NR4A1 NR4A2 NRN1 NRP1 NRP2 NRXN1 NUCKS1 NUPR1 OAT OAZ1 OGN OMD OST4 OSTC OTUD4 P2RY14 P4HA1 P4HB PABPC1 PAIP2 PAK2 PARK7 PCBP1 PCF11 PCNP PCOLCE PDE4B PDE4DIP PDIA3 PDIA6 PDK4 PDLIM1 PDLIM2 PDLIM4 PEBP1 PECAM1 PELI1 PFDN2 PFN1 PGAM1 PGF PGK1 PGM2L1 PGRMC1 PHACTR2 PHLDA1 PHPT1 PICALM PIM3 PITPNC1 PKIG PKM PLAAT3 PLAC9 PLAGL1 PLAT PLAUR PLCG2 PLEKHB2 PLIN2 PLP1 PLPP1 PLPP3 PLS3 PLSCR1 PLSCR4 PLVAP PMP22 PNISR PNP PNRC2 POLE4 POLR1D POLR2L POMP PPA1 PPDPF PPIA PPIB PPP1CB PPP1R14A PPP1R15A PPP1R18 PPP1R2 PPP2R2A PPP3CA PRDX1 PRDX5 PRDX6 PRKAR1A PRMT1 PRNP PRRC2C PRRX1 PRXL2A PSAP PSMA1 PSMA4 PSMA7 PSMB1 PSMB8 PSMB9 PSME1 PSME2 PTGDS PTGES3 PTGIR PTGS2 PTMA PTMS PTN PTP4A2 PTPN1 PTPN12 PTPRC RAB11A RAB13 RAB1A RAB2A RAB34 RAB7A RAB8B RABAC1 RABGGTB RAC1 RACK1 RAD23A RAI14 RALB RAMP2 RAN RAP1A RARRES2 RASGRP3 RBFOX3 RBM17 RBM22 RBM25 RBM3 RBM39 RBM7 RBP7 RBPJ RBPMS RBX1 RCAN1 RDX REEP5 REL RGCC RGS1 RGS16 RGS3 RGS5 RHEB RHOB RHOC RHOG RILPL2 RIPK2 RND1 RND3 RNF144B RNF145 RNF19A RNH1 RNMT ROMO1 RPL10 RPL10A RPL11 RPL12 RPL13 RPL13A RPL14 RPL15 RPL17 RPL18 RPL18A RPL19 RPL21 RPL22L1 RPL23 RPL23A RPL24 RPL26 RPL27 RPL27A RPL28 RPL29 RPL3 RPL30 RPL31 RPL32 RPL34 RPL35 RPL35A RPL36 RPL36A RPL36AL RPL37 RPL37A RPL38 RPL39 RPL4 RPL41 RPL5 RPL6 RPL7 RPL7A RPL8 RPL9 RPLP0 RPLP1 RPLP2 RPS10 RPS12 RPS13 RPS14 RPS15A RPS16 RPS17 RPS18 RPS19 RPS2 RPS20 RPS21 RPS23 RPS24 RPS25 RPS26 RPS27 RPS27A RPS27L RPS28 RPS29 RPS3 RPS3A RPS4X RPS5 RPS6 RPS7 RPS8 RPS9 RPSA RSL1D1 RSL24D1 RSRP1 RTN4 RTRAF RWDD1 S100A10 S100A11 S100A13 S100A16 S100A4 S100A6 S100B SAMSN1 SAP18 SAR1A SARAF SAT1 SBDS SCN7A SDC2 SDCBP SDS SEC11A SEC14L1 SEC61B SEC61G SEC62 SELE SELENOK SELENOM SELENOP SELENOW SERBP1 SERF2 SERINC1 SERP1 SERPINB1 SERPINB9 SERPINE1 SERPINF1 SERPING1 SERPINH1 SERTAD1 SET SF3B1 SF3B6 SFPQ SFRP4 SGCE SH3BGRL SH3BGRL3 SH3BP5 SINHCAF SIVA1 SKP1 SLC25A3 SLC25A37 SLC25A5 SLC25A6 SLC2A3 SLC38A2 SLC3A2 SLC5A3 SLCO4A1 SLIT3 SNRNP70 SNRPA1 SNRPB SNRPD2 SNRPE SNRPF SNRPG SNU13 SNX3 SOCS2 SOCS3 SOD1 SOD2 SOD3 SON SORBS2 SOX17 SOX4 SP100 SPAG9 SPARC SPARCL1 SPCS1 SPCS2 SPI1 SPON2 SPRY1 SPTBN1 SPTSSA SQSTM1 SRGN SRI SRP14 SRP9 SRPX SRRM2 SRSF11 SRSF2 SRSF3 SRSF4 SRSF7 SSR2 SSR3 SSR4 STAG2 STAT3 STC1 STEAP4 STK17A STK4 STMN1 STMN2 STOM STX11 STX12 SUB1 SUMO1 SUMO2 SUSD6 SWAP70 SYF2 SYNE2 SYPL1 TAF1D TAF7 TAGLN TAGLN2 TALDO1 TAP1 TBC1D15 TBCA TCEAL9 TCF4 TCIM TCP1 TERF2IP TFPI TGFBI THBD THBS1 THY1 TIFA TIMP1 TIMP2 TIMP3 TINAGL1 TM4SF1 TMA7 TMBIM6 TMED10 TMEM123 TMEM165 TMEM255B TMEM258 TMEM50A TMEM59 TMEM70 TMOD3 TMSB10 TMSB4X TNFAIP2 TNFAIP3 TNFAIP6 TNFAIP8 TNFRSF12A TNIP1 TNS1 TNXB TOMM7 TPI1 TPM1 TPM2 TPM3 TPM4 TPT1 TRAM1 TRIR TRMT112 TSC22D1 TSC22D3 TSHZ2 TSPAN13 TSPAN14 TSPAN7 TUBA1A TUBA1B TUBB TUBB4B TXN TXNIP TYMP TYROBP UAP1 UBA52 UBAC2 UBB UBC UBE2B UBE2D3 UBE2H UBE2J1 UBE2W UBL5 UGCG UGDH UPP1 UQCR10 UQCR11 UQCRB UQCRH UQCRQ VAPA VCAN VDAC1 VGLL4 VIM VKORC1 VMP1 VSIR WBP2 WDR45B WDR83OS WIPF1 WSB1 WTAP WWTR1 XBP1 XCL1 YBX1 YBX3 YPEL2 YWHAB YWHAE YWHAH YWHAQ ZEB1 ZEB2 ZFAND5 ZFP36 ZFP36L1 ZFP36L2 ZNF22 ZNF267 ZNF302 ZNF385D
